Gene lists read by software from the paper's tables and supplementary files (Rummagene). Names were converted to human gene symbols, whatever the organism studied; row order is not kept.

Genes (12): ASXL2, BCORL1, SUZ12, SAMD9L, CBLB, SAMD9, ARID2, ASXL1, BCOR, PPM1D, BRCC3, EED
Column: BJH-208-295-s001.docx-0-chr5_1295162-1295202

Genes (14): ETV6, CTCF, CEBPA, JAK2, IDH2, DDX41, CDKN2A, CUX1, NRAS, EZH2, DNMT3A, CSF3R, CBL, IDH1
Column: BJH-208-295-s001.docx-0-CALR

Genes (14): PDS5B, LUC7L2, GNAS, KRAS, NPM1, NF1, MPL, IRF1, KIT, GATA2, PHF6, KDM6A, GNB1, JARID2
Column: BJH-208-295-s001.docx-0-FLT3

Genes (14): RAD21, STAG2, SH2B3, PTPN11, SRSF2, SMC3, SF3B1, RIT1, RUNX1, SMC1A, SETD2, STAG1, SETBP1, PRPF8
Column: BJH-208-295-s001.docx-0-PIGA

Genes (14): U2AF2, ZRSR2, HRAS, CSNK1A1, JAK3, ATM, WT1, TP53, RTEL1, TET2, PEG3, CSMD1, U2AF1, ATRX
Column: BJH-208-295-s001.docx-0-STAT3

Paper: PMC12819092
